Gene lists read by software from the paper's tables and supplementary files (Rummagene). Names were converted to human gene symbols, whatever the organism studied; row order is not kept.

Genes (21): AKT1 ARSB ATG4B ATG7 ATG9A BCL2 BCL2L1 BECN1 CLN3 CTSS DAPK1 GABARAPL1 HGS PIK3R4 PTEN RB1 RPS6KB1 TGM2 TP53 ULK2 WIPI1
Column: biomedicines-12-02231.nxml-Table_1-Gene_Name

Paper: PMC11504678
